Paper: PMC11997551
Source: Rummagene, which extracts columns of genes from supplementary tables. Genes are given as human symbols even where the study used another organism, and not in the table's order.

Column: can-23-4022_supplementary_data_suppsd.pdf-4-SUM159_BCM-4272_BCM-15006
Genes (25): IFITM1 ISG15 IFI44L SHISA5 PML OAS3 ADAR EIF2AK2 OAS2 ISG20 GNB4 IFI6 IFITM3 PSME1 OAS1 PARP14 BST2 STAT1 MT2A PSMB10 HLA-C PSME2 PARP9 SP100 PLSCR1

Column: can-23-4022_supplementary_data_suppsd.pdf-4-BCM-4272_BCM-15006
Genes (61): OAS2 TAPBP DDX60L IFI6 TRIM14 RSAD2 OAS1 IRF9 XAF1 RNF213 CMPK2 IFIH1 RBCK1 IFI44L USP18 ZC3HAV1 APOL6 ISG15 GNB4 NMI CFB DTX3L IFI44 RIGI SHISA5 MT2A STAT1 PLSCR1 OPTN IFITM3 HELZ2 SP110 HERC6 LY6E BST2 PNPT1 GSDMD SAMD9 SP100 PML IFITM1 B2M IFIT2 STAT2 PARP10 HERC5 PSMB10 OAS3 DDX60 EIF2AK2 GBP1 ZNFX1 IFIT1 SLFN5 PARP12 MX1 PARP9 PARP14 TRIM25 SHFL ADAR

Column: can-23-4022_supplementary_data_suppsd.pdf-4-SUM159_BCM-4272
Genes (47): RIPK2 IFI44L CFLAR IFITM1 ISG20 PLSCR1 IRF6 PML IFI30 INHBA OAS3 HLA-A ZBTB38 HLA-C CDH3 EIF2AK2 OAS2 MT2A IFITM3 CD47 SHISA5 OAS1 IL32 BST2 UBE2L6 BLVRB PARP14 GBP2 BIRC3 ISG15 PSME2 BMAL2 BCL3 STAT1 IFI6 PARP9 ADAR SP100 TRIM22 PLAAT4 PSMB10 PSMA6 PLAUR PSME1 NAP1L1 PSMB9 GNB4

Column: can-23-4022_supplementary_data_suppsd.pdf-4-SUM159_BCM-15006
Genes (38): ITM2B NR4A2 OAS1 PSME2 ISG15 CAPG MT2A ITGA6 HLA-C IFITM1 PML SHISA5 MCL1 PARP9 KRT15 PSME1 IFI44L CD59 BST2 TMEM219 EIF2AK2 ADAR PARP14 SP100 OAS2 IFI6 STAT1 PSMB10 IRF1 OAS3 NUB1 PLSCR1 SCPEP1 ISG20 RCAN1 GNB4 IFI27 IFITM3

Column: can-23-4022_supplementary_data_suppsd.pdf-5-PHF11
Genes (17): TRIM38 SPATS2L NCOA7 FMR1 TRIB1 TRIM56 PSME1 HLA-E HLA-C LAP3 PSME2 ISG20 TYMP TMEM50A HLA-B NBN STX17
